Paper: PMC11004297
Source: Rummagene, which extracts columns of genes from supplementary tables. Genes are given as human symbols even where the study used another organism, and not in the table's order.

Column: fimmu-15-1380641.nxml-Table_1-Marker
Genes (10): CD19, CD4, CD44, CD5, CD8A, CR2, FCER2, PTPRC, SDC1, SELL
